Paper: PMC8084957
Gene lists read by software from the paper's tables and supplementary files (Rummagene). Names were converted to human gene symbols, whatever the organism studied; row order is not kept.

Column: 41598_2021_Article_88402.nxml--Gene_symbol
Caption: CA, USA with Fast SYBR Green Master Mix (Thermo Fisher Scientific, Vilnius, Lithuania) (Table **1**)  Primer sequences for real time polymerase Chain reactionALPOCRANKLCatKOPGRANKGAPDH
Genes (5): TNFRSF11A, BGLAP, GAPDH, TNFSF11, TNFRSF11B
